Paper: PMC10651654
Gene lists read by software from the paper's tables and supplementary files (Rummagene). Names were converted to human gene symbols, whatever the organism studied; row order is not kept.

Column: CTS-16-2222.nxml--Enzyme
Caption: studies. The in vitro interaction parameters used in the simulations are listed in Table **1**  Input interaction parameters used in the drug–drug interaction simulations with ziritaxestatCYP3A4CYP2C19K I, k inact9.3 μMCYP2B6CYP2C8CYP2C9OATP1B1OATP1B3BCRP
Genes (8): ABCG2, CYP2B6, CYP2C19, CYP2C8, CYP2C9, CYP3A4, SLCO1B1, SLCO1B3
